Gene lists read by software from the paper's tables and supplementary files (Rummagene). Names were converted to human gene symbols, whatever the organism studied; row order is not kept.

Genes (5): BMP7 FGF21 NRG4 PRDM16 UCP1
Column: 41538_2026_865_MOESM1_ESM.pdf-0-Name

Paper: PMC13649653
